Gene lists read by software from the paper's tables and supplementary files (Rummagene). Names were converted to human gene symbols, whatever the organism studied; row order is not kept.

Genes (249): AADAC ACCS ACOT1 ADAD2 ADAM33 ADAMTS7 ADARB2 ADH1A ADISSP ADTRP AKAP6 AKR1C8 AMZ1 APIP APOBEC3B ARAP2 ARL17A ARL17B ART5 ASCL5 ASPG BANF1 BDH2 BFSP2 BHLHE41 BRIP1 BTBD16 BTNL3 C14orf93 C1orf141 CA8 CARD9 CASP7 CAV3 CCBE1 CCDC92 CCND2 CCZ1B CD22 CDH10 CDKL1 CEACAM21 CEP57L1 CFAP77 CFD CFHR1 CGNL1 CHI3L2 CHRFAM7A CHRM2 CIB2 CLDN18 CNTN6 COLEC12 COPG1 CPA5 CSMD2 CST1 CST5 CSTA CTAGE4 CYP17A1 DCST1 DCST2 DDX60L DISP2 DNLZ DOCK6 DPP6 DRD4 DSCAML1 DUSP15 ECRG4 EFR3B EMID1 EMP2 ERV3-1 F11 FAM181A FBLL1 FBN3 FGGY FIGN FLACC1 FLCN FLYWCH1 FOLR3 FRS2 FUT3 GAPDH GCGR GCOM1 GNAZ GPD1L GPR17 GPX3 GRM8 GSTM5 GSTT2 GTF2A1L GTF2IRD2 HBZ HFM1 HLA-DPB1 HMCN2 HRCT1 IL11RA IL20RA IL27 IQSEC3 KCNN3 KDF1 KDSR KHNYN KLK10 KLK5 KLK7 KLKB1 KLRG2 KRT1 KRT27 L1TD1 L3MBTL3 LCTL LGALS4 LILRB2 LINGO4 LIPC LIPN LRGUK LRP2BP LRRC19 LRRC52 LRRC57 LRRC8C LST1 LTBP2 LTK LURAP1 LYRM9 MAEA MAG MICA MINDY4 MLXIPL MRPL41 MSR1 MUL1 MXRA7 MYH15 MYL4 MYLK2 MYLK4 MYO1C MYO7B MYZAP NAALAD2 NBPF3 NEU4 NHLH2 NMRK1 NOTCH4 NPIPA5 NPY4R2 NRP2 NTMT1 NUP107 OLIG1 OSCAR P2RX2 P2RY12 PALM3 PCGF2 PDPN PDZRN3 PEBP4 PIF1 PIGZ PIK3C2G PLA2G1B PLA2G4C PLA2G5 PLEKHB2 PNMT PRCD PREX1 PRKAR1B PRRT4 PRSS35 PSORS1C1 PTDSS2 PWP2 RAB19 RAP1B RBM47 RP1L1 RPH3AL RSPH10B2 SBSPON SCARA3 SEC14L3 SEMA3E SGCA SGCG SIGLEC16 SIGLEC5 SIRPB2 SLC13A4 SLC19A1 SLC1A1 SLC5A9 SLC66A2 SLC8B1 SLCO1A2 SMIM43 SMTNL1 SNAI3 SNAP25 SOX5 SPMIP8 SPRYD7 SPTA1 SPTBN5 STON1-GTF2A1L TAF1C TAMM41 TIMM10 TMEM170B TMEM190 TMEM41B TMEM45B TMEM74B TPST2 TSKS TSPAN33 TYRO3 UFSP2 USP6 VMO1 VXN ZDHHC11 ZGRF1 ZNF100 ZNF23 ZNF232 ZNF429 ZNF534 ZNF589 ZP3
Column: 13073_2026_1748_MOESM1_ESM.xlsx-S6-Unnamed_1

Genes (483): AR ARNT2 ASCL1 ATF2 ATF3 ATF4 ATF6 ATF7 BACH1 BARX1 BARX2 BATF BATF3 BCL11A BCL6 BCL6B BHLHA15 BHLHE40 BHLHE41 BNC2 CEBPA CEBPB CEBPD CEBPG CLOCK CREB1 CREB3 CREB3L1 CREB3L4 CREM CTCF CUX1 DBP DLX5 DMRTA2 DRGX E2F1 E2F2 E2F3 E2F4 E2F6 E2F8 EBF1 EGR1 EGR2 EGR3 EHF ELF1 ELF2 ELF3 ELF4 ELF5 ELK1 ELK3 ELK4 EN1 EOMES EPAS1 ERF ERG ESR1 ESR2 ESRRA ETS1 ETS2 ETV1 ETV2 ETV3 ETV4 ETV5 ETV6 ETV7 FLI1 FOS FOSL1 FOSL2 FOXA1 FOXA2 FOXA3 FOXC1 FOXD2 FOXE1 FOXF2 FOXH1 FOXK1 FOXK2 FOXN3 FOXO3 FOXO4 FOXO6 FOXP1 FOXP2 FOXP3 FOXP4 FOXS1 GABPA GATA2 GATA3 GATA5 GATA6 GFI1 GLI2 GLI3 GLIS2 GLIS3 GMEB2 GRHL1 GRHL2 HES1 HES2 HES5 HES6 HES7 HESX1 HEY1 HEY2 HIC2 HIF1A HINFP HLF HMBOX1 HNF1A HNF1B HNF4A HNF4G HOXA10 HOXA2 HOXA3 HOXA4 HOXA5 HOXA6 HOXA7 HOXA9 HOXB2 HOXB3 HOXB4 HOXB5 HOXB6 HOXB7 HOXB8 HOXB9 HOXC10 HOXC11 HOXC4 HOXC9 HOXD10 HOXD3 HOXD4 HOXD8 HOXD9 HSF1 HSF2 HSF4 IKZF1 IKZF2 INSM1 IRF1 IRF2 IRF3 IRF4 IRF5 IRF6 IRF7 IRF8 IRF9 JDP2 JUN JUNB JUND KLF10 KLF11 KLF12 KLF13 KLF15 KLF16 KLF2 KLF3 KLF4 KLF5 KLF6 KLF7 KLF9 LBX2 LEF1 LHX6 LHX9 MAF MAFF MAFG MAFK MAX MAZ MEF2A MEF2B MEF2C MEF2D MEIS1 MEIS2 MEIS3 MEOX1 MEOX2 MGA MITF MLX MLXIPL MNT MNX1 MSANTD3 MSC MSX1 MSX2 MTF1 MXI1 MYB MYBL1 MYBL2 MYC MYCN MZF1 NFATC2 NFATC3 NFATC4 NFE2 NFE2L2 NFIA NFIB NFIC NFIL3 NFIX NFKB1 NFKB2 NFYA NFYB NFYC NKX2-8 NKX3-1 NKX6-2 NR1D1 NR1D2 NR2C1 NR2C2 NR2F1 NR2F2 NR2F6 NR3C1 NR3C2 NR4A1 NR4A2 NR6A1 NRF1 NRL OSR1 OSR2 OTX1 OVOL1 OVOL2 PATZ1 PAX5 PAX7 PAX8 PAX9 PBX1 PBX2 PBX3 PITX1 PITX2 PKNOX1 PKNOX2 PLAG1 PLAGL2 POU2F1 POU2F2 POU2F3 POU5F1 POU6F1 POU6F2 PPARD PPARG PRDM1 PRDM4 PROX1 PRRX1 PRRX2 RARA RARB RARG RBPJ REL RELA RELB REST RFX1 RFX2 RFX3 RFX5 RFX7 RHOXF1 RORA RORC RREB1 RUNX1 RUNX2 RUNX3 RXRB RXRG SATB1 SIX1 SIX2 SMAD2 SMAD3 SMAD5 SNAI1 SNAI2 SNAI3 SOHLH2 SOX12 SOX13 SOX15 SOX18 SOX2 SOX21 SOX4 SOX8 SOX9 SP1 SP2 SP3 SP4 SP5 SPDEF SPI1 SPIB SREBF1 SREBF2 SRF STAT1 STAT3 TBX1 TBX15 TBX18 TBX19 TBX2 TBX21 TBX3 TBX4 TBX5 TBX6 TCF12 TCF21 TCF3 TCF4 TCF7 TCF7L1 TCF7L2 TCFL5 TEAD1 TEAD2 TEAD3 TEAD4 TEF TFAP2A TFAP2B TFAP2C TFAP2E TFAP4 TFCP2 TFDP1 TFE3 TFEB TFEC TGIF1 TGIF2 THAP1 THAP11 THRA THRB TP53 TP63 TP73 TRPS1 TWIST1 USF1 USF2 VAX2 VDR VENTX VEZF1 XBP1 YY1 ZBED1 ZBED2 ZBED4 ZBTB11 ZBTB12 ZBTB14 ZBTB17 ZBTB18 ZBTB24 ZBTB26 ZBTB32 ZBTB33 ZBTB6 ZBTB7A ZBTB7B ZBTB7C ZEB1 ZFP14 ZFP57 ZIC1 ZKSCAN1 ZKSCAN3 ZKSCAN5 ZNF135 ZNF136 ZNF140 ZNF143 ZNF148 ZNF16 ZNF175 ZNF184 ZNF189 ZNF211 ZNF213 ZNF214 ZNF24 ZNF257 ZNF263 ZNF274 ZNF281 ZNF282 ZNF317 ZNF320 ZNF324 ZNF331 ZNF341 ZNF343 ZNF35 ZNF354A ZNF354C ZNF382 ZNF384 ZNF410 ZNF416 ZNF417 ZNF418 ZNF449 ZNF524 ZNF528 ZNF530 ZNF547 ZNF549 ZNF558 ZNF574 ZNF582 ZNF610 ZNF652 ZNF667 ZNF669 ZNF675 ZNF677 ZNF680 ZNF682 ZNF684 ZNF692 ZNF701 ZNF707 ZNF708 ZNF740 ZNF75A ZNF75D ZNF76 ZNF766 ZNF768 ZNF770 ZNF784 ZNF8 ZNF816 ZNF85 ZNF93 ZSCAN16 ZSCAN21 ZSCAN29 ZSCAN31
Column: 13073_2026_1748_MOESM1_ESM.xlsx-S8-Table_S8_Motif_disruption_hypergeometric_enrichment_summary_statistics

Genes (504): ABHD13 ACAP2 ACOD1 ACRBP ACTG2 ACTR10 ADAMTS16 ADGB ADIPOR2 AGL AKAP11 ALG10B AMHR2 AMPD1 ANKRD66 ANLN AQP10 ARHGAP12 ARL8B ARLN ARMC10 ARMC3 ASCL2 ASF1B ASIC4 ASPM ATP5F1C ATP5MK AURKB B2M BDP1 BHLHA15 BICDL1 BIRC5 BLK BNC1 BRIX1 BROX BTF3L4 C11orf16 C11orf97 C1QTNF3 C1orf87 C2orf69 C5orf24 C6orf118 CABP5 CADM3 CALB2 CAND1 CAPSL CASD1 CBX3 CCDC17 CCDC178 CCDC187 CCDC33 CCDC78 CCDC80 CCL14 CCL16 CCL5 CCNB2 CD164L2 CD19 CD2 CD3E CD3G CD5 CD6 CD79B CDC25C CDCA2 CDCA3 CDCA5 CDCA8 CDHR4 CDK15 CDKN3 CDT1 CENPA CENPF CEP55 CERS1 CFAP100 CFAP107 CFAP144 CFAP157 CFAP276 CFAP43 CFAP52 CFAP65 CFAP73 CFAP77 CFAP95 CHD9NB CHGA CHGB CHST4 CHST9 CIBAR2 CILP CIMIP1 CIMIP2B CKAP2L CLCA2 CLEC17A CLSPN CLXN CMPK1 CMTM5 CNMD CNN1 CNR2 CNTFR COPS4 CPA3 CPA4 CPB1 CPLX2 CRB2 CUL3 CXCL10 CXCL11 CXCL13 CXCL9 CXCR5 CXCR6 CYTL1 DCAF13 DCDC2B DENR DEPDC1 DERL3 DES DLGAP5 DNAAF1 DNAAF3 DNAH12 DNAH9 DNAI1 DNAI2 DNAJB14 DNAJC19 DRC1 DRC5 DRC7 DTWD2 DYDC2 E2F2 EDEM3 EEA1 ENKUR EOGT ERH ERICH3 ETFRF1 FAM111B FAM180B FAM216B FAM3D FAM91A1 FBLN1 FBXL22 FBXO28 FCMR FCRLA FDCSP FGFBP2 FKBP11 FKBP3 FKBP5 FOXJ1 FOXM1 FOXO3 GABPA GALNT9 GAR1 GAS2L2 GASK1B GBP1 GBP2 GBP5 GCFC2 GCSAML GCSH GDF1 GDF6 GFI1B GGPS1 GJB4 GJB5 GLP2R GMFB GNAI3 GNAQ GNG10 GNLY GOPC GP6 GP9 GRB10 GRP GTF2A1 GTSE1 GZMB HDC HIGD1A HIPK3 HJURP HNRNPAB HOATZ HPF1 IFNG IFNGR1 IGFBP1 IGFBP6 IGLL5 IL4I1 IL6ST INTS2 IQGAP3 IRAG1 IRAK3 IREB2 ITGA2B ITLN1 ITPRIPL1 JAKMIP1 JCHAIN JPH2 JSRP1 KIF11 KIF14 KIF18B KIF1A KIF20A KIFC1 KIR2DL1 KIR2DL3 KIR3DL1 KIT KLF9 KLRF1 LATS1 LDLRAD1 LIN7C LMOD1 LRPPRC LRRC46 LRRC71 LRRN4CL LSM5 LTN1 LY6G6F LYPLAL1 MAK16 MAN2A1 MAP3K19 MAP3K2 MARCHF10 MARCHF6 MATR3 MB MBNL1 MBTD1 MDM2 MED13 MELK METTL5 MFAP5 MIB1 MIER1 MIGA1 MIXL1 MKI67 MLC1 MND1 MOB1B MOB4 MORN5 MPIG6B MRPL1 MS4A1 MS4A2 MS4A8 MTMR6 MUC5AC MYBL2 MYOC MYOZ2 MYRIP MZB1 MZT1 N4BP2 NAA30 NAE1 NCAPG NCBP2 NCOA2 NCR1 NDUFAF4 NIBAN3 NIFK NIP7 NOL4 NR5A2 NRXN2 NUDT16 NUF2 NUFIP1 NUSAP1 ODAD1 ODAD3 OR2I1 OSBPL8 OTX1 PAK1IP1 PANK3 PAPOLA PAX5 PCMT1 PDK1 PDK4 PHIP PI16 PIK3R6 PIKFYVE PIMREG PKMYT1 PLVAP PNO1 PODN POMP POSTN PPP1CC PPP2R3C PPP6C PRF1 PRND PSMA3 PSMB8 PTAR1 PTBP3 PTGS1 PTPRN PUM2 PUS7L QRFPR QSER1 RAB11FIP2 RAB14 RAB1A RAB44 RBM26 RBM34 RCN2 REST RFX7 RFXAP RGS13 RHEX RNF115 ROCK2 RPL11 RPL13A RPL17 RPL17-C18orf32 RPL22 RPL24 RPL26 RPL27 RPL31 RPL32 RPL35A RPL37 RPL37A RPL38 RPL41 RPL6 RPL7 RPS10 RPS12 RPS13 RPS15A RPS17 RPS20 RPS21 RPS23 RPS25 RPS27 RPS27A RPS29 RPS3A RPS6 RPS7 RPS8 RRM2 RRS1 RSPH1 RWDD1 RWDD3 S1PR5 SCARA5 SCG3 SCGB1A1 SCGN SCOC SEC61G SERPINB11 SERPINB13 SFRP1 SFRP2 SFRP4 SGPP1 SH2D1B SIGLEC6 SIGLEC8 SLC18A2 SLC25A18 SLC25A36 SLC30A5 SLC35B3 SLC45A3 SLC8A3 SMAD5 SMAP2 SMIM3 SMIM30 SNRPE SNTN SNX14 SOCS4 SP4 SPAG17 SPAG6 SPEF1 SPMIP6 SPOCK1 STAT1 STMND1 STOML3 STYX SYBU SYNPO2 SYPL1 TAGLN TAOK1 TAP1 TBC1D23 TEKT1 TEKT2 THEMIS TIPRL TK1 TLE1 TLR10 TM9SF3 TMEM151A TMEM40 TMTC3 TMX3 TNFRSF13C TNFRSF17 TNKS2 TOP2A TPM2 TPX2 TRAT1 TROAP TSLIG3B TUBB1 TXNDC5 TXNL1 TYMS UBASH3A UBD UBE2B UBE2C UBE2D1 UBLCP1 UBN2 UHMK1 UHRF1 UPK1B VIT VPREB3 VWA3B VWA5A WAPL WDR36 WDR38 XPO1 XRN1 YTHDF3 ZBBX ZBTB41 ZC3H11C ZDHHC17 ZDHHC20 ZNF354C ZNF367 ZNF654 ZWINT
Column: 13073_2026_1748_MOESM1_ESM.xlsx-S9-Unnamed_1

Genes (2391): AARS1 ABCB6 ABCD3 ABCF1 ABITRAM ABRAXAS2 ABT1 ACADVL ACAP1 ACAP2 ACIN1 ACOT8 ACP5 ACSM5 ACTG2 ACTL6B ACTR10 ADAM12 ADAMTS1 ADAMTS16 ADAMTS4 ADAMTSL4 ADCK5 ADCY8 ADGB ADORA2B ADRM1 ADSL AEBP1 AFF4 AFG1L AFG3L2 AGAP2 AGER AGO2 AGPAT1 AGPAT5 AKAP11 AKIRIN2 AKR1B1 AKR1B10 AKR1B15 AKR1C1 AKR1C2 AKR1C3 AKR1C8 AKR1D1 ALG1 ALG12 ALK ALKBH1 ALKBH5 ALKBH6 ALKBH7 ALOX12 ALPK2 AMPD1 ANAPC5 ANGPTL6 ANKEF1 ANKFY1 ANKIB1 ANKMY2 ANKRD10 ANKRD12 ANKRD27 ANKRD46 ANKRD54 ANKRD66 ANLN ANP32B ANTKMT ANTXR1 ANXA7 AP1G1 AP1G2 AP3M1 AP5M1 AP5Z1 APH1A APOBEC3H APOBEC4 APOBR APOC1 APOE APOL6 AQP9 AREL1 ARF6 ARFGAP1 ARFGEF1 ARGLU1 ARHGAP11A ARHGAP39 ARHGAP9 ARHGEF15 ARHGEF7 ARK2N ARL6IP4 ARMC1 ARMC6 ARNT ARPC1A ARPC5L ARSA ASB6 ASB7 ASF1A ASF1B ASH2L ASPM ASTL ATAT1 ATF6B ATG5 ATMIN ATOSB ATP13A1 ATP13A3 ATP5F1A ATP5MF ATP6V0D1 ATP6V0D2 ATP6V1C1 ATP6V1G1 ATP6V1H ATPAF2 ATPSCKMT ATRN ATXN1L AUNIP AURKA AURKB AZIN1 B2M B3GALT9 BAG4 BAG6 BAIAP2L1 BANK1 BANP BAZ1A BCAS2 BCKDHA BCL11B BCL2A1 BCL2L2 BCL6B BCL9 BDP1 BEND4 BFSP2 BIN3 BIRC5 BLK BLOC1S3 BLOC1S6 BORCS8 BPNT2 BRAT1 BRD9 BRI3BP BRIX1 BRMS1L BST1 BST2 BTG4 BTN1A1 BUB1 BUB1B BUD31 BZW2 C11orf16 C11orf96 C11orf97 C12orf43 C12orf56 C18orf32 C19orf47 C19orf53 C1QA C1QB C1QBP C1QC C1orf162 C1orf87 C20orf96 C22orf15 C3AR1 C5orf22 C5orf24 C5orf34 C6orf118 C6orf120 C6orf136 C6orf47 C8orf33 C8orf76 C8orf82 C9orf78 CABLES2 CACNA1G CACNG6 CADM4 CAMKK2 CAMLG CAMTA2 CAPNS1 CAPS CAPSL CARD9 CARMIL2 CARS2 CASP5 CATSPERD CATSPERQ CBX3 CCAR2 CCDC122 CCDC127 CCDC17 CCDC194 CCDC25 CCDC88B CCDC89 CCDC97 CCL25 CCL5 CCM2L CCNB1 CCNB2 CCNC CCNL1 CCR1 CCR5 CCR6 CCT5 CCZ1B CD14 CD180 CD19 CD1A CD2 CD207 CD22 CD226 CD244 CD247 CD27 CD300LF CD33 CD34 CD3E CD3G CD48 CD5 CD6 CD68 CD74 CD79A CD79B CD86 CD8A CD8B CDC16 CDC20 CDC25A CDC25C CDC26 CDC40 CDC6 CDCA2 CDCA3 CDCA5 CDCA8 CDH20 CDH5 CDHR3 CDHR4 CDK1 CDK10 CDK15 CDK19 CDK8 CDKN3 CDS2 CEACAM3 CEACAM5 CEACAM6 CEACAM7 CEBPG CENPA CENPB CENPF CEP120 CEP43 CEP55 CEP57L1 CEP72 CEP76 CEP89 CERS2 CERT1 CES1 CFAP100 CFAP107 CFAP141 CFAP157 CFAP20 CFAP263 CFAP276 CFAP299 CFAP43 CFAP52 CFAP58 CFAP65 CFAP73 CFAP77 CFL2 CGRRF1 CHAMP1 CHCHD1 CHCHD6 CHCHD7 CHD7 CHD8 CHGA CHGB CHIT1 CHKB CHMP1A CHMP2A CHMP7 CHRAC1 CHRNA1 CHRNB2 CHTOP CIAO2B CIAPIN1 CIBAR2 CIC CIITA CILP2 CIMAP1C CIMIP1 CIMIP2B CIPC CIZ1 CKAP2L CKS2 CLASRP CLEC12A CLEC12B CLEC14A CLEC17A CLEC1B CLEC4A CLEC5A CLPTM1 CLPTM1L CLSPN CLTA CLUH CLXN CMKLR1 CMPK2 CMTR1 CMTR2 CNDP2 CNN1 CNOT1 CNOT3 CNOT7 CNR2 COG3 COG4 COG8 COL10A1 COL11A1 COL12A1 COL1A1 COL1A2 COL5A1 COL5A2 COMMD10 COMMD5 COMP COP1 COPE COPS5 COPS7A COQ4 COQ9 CORIN CORO1A COX10 COX16 COX4I1 COX6B1 CPA3 CPLANE1 CPNE5 CPSF1 CPSF2 CR2 CRAT CRB2 CREB3 CRELD2 CREM CRK CRNKL1 CRTAM CRTC1 CRYBA4 CSDE1 CSNK1G3 CSNK2A1 CSNK2A2 CSNK2B CSPP1 CTC1 CTDNEP1 CTSK CTSL CTSW CTSZ CTU2 CUL4A CXCL10 CXCL11 CXCL13 CXCL9 CXCR2 CXCR5 CXCR6 CXXC1 CYB5B CYB5D1 CYC1 CYP4F11 CYP4F2 CYP4F22 CYP4F3 CYRIB CYYR1 DAGLB DAP DAXX DBNDD1 DCAF10 DCAF11 DCAF12 DCAF13 DCLRE1A DCSTAMP DCTN5 DCTN6 DCUN1D2 DDHD2 DDI2 DDRGK1 DDX17 DDX19A DDX19B DDX20 DDX24 DDX28 DDX31 DDX49 DDX50 DDX60 DEDD2 DEF8 DENND1B DENND6B DENR DEPDC1 DEPDC1B DERL1 DERL2 DERL3 DEXI DGAT1 DGKA DHRS12 DHX16 DHX33 DIAPH3 DIDO1 DIO2 DLG1 DLGAP5 DLST DMAC2 DMC1 DMXL1 DNAAF1 DNAAF9 DNAH12 DNAH9 DNAI1 DNAI2 DNAJA3 DNAJB12 DNAJC2 DNAJC21 DNAJC5B DNAJC9 DNAL4 DNASE2B DOK2 DOLK DPH1 DPM2 DPY19L3 DPY19L4 DRC4 DRC5 DRC7 DRG2 DROSHA DTL DTWD2 DTYMK DUS2 DUSP5 DVL2 DXO DYDC1 DYM DYNC1LI2 DZANK1 E2F1 E2F2 E2F4 E2F8 EAF2 EAPP EARS2 EBAG9 ECD ECHS1 ECPAS ECSCR EDEM3 EDF1 EEF1AKMT1 EEF1D EEF1G EEF2KMT EFCAB10 EFR3A EGFL7 EGLN2 EHMT2 EI24 EID2 EID3 EIF2AK2 EIF2B1 EIF2B2 EIF2S1 EIF3A EIF3B EIF3D EIF3E EIF3H EIF4A1 EIF4EBP1 EIF4ENIF1 EIF5A ELAC1 ELAC2 ELMO2 ELOC ELOF1 ELP1 ELP2 ELP3 EMC2 EMC6 EMC8 EMCN EMG1 ENDOG ENKUR ENSA ENTPD4 ENTR1 ENY2 EOMES EPG5 EPHX2 EPN1 EPPIN EPPIN-WFDC6 EPSTI1 ERCC1 ERCC2 ERH ERI1 ERICH6B ERLIN2 ERMARD ERVK3-1 ESCO2 ESD ESF1 ESPL1 ESRP1 ETV2 EVI5 EXO1 EXOC3 EXOSC2 EXOSC3 EXOSC4 EXOSC5 EXOSC6 EXOSC8 EZH2 FAAP24 FAHD1 FAM110D FAM120A FAM120AOS FAM120B FAM185A FAM204A FAM216B FAM219A FAM220A FAM234A FAM91A1 FANCC FASLG FASTKD5 FBXL17 FBXL4 FBXL6 FBXO16 FBXO25 FBXO30 FBXO31 FBXO39 FBXO4 FBXO45 FBXO7 FBXW2 FCAMR FCAR FCER1A FCER1G FCER2 FCF1 FCGBP FCGR1A FCGR3A FCHO2 FCMR FCRL2 FCRL3 FCRL4 FCRL5 FCRLA FCSK FDCSP FDFT1 FDX2 FEN1 FERMT3 FFAR3 FHIP2B FIZ1 FKBP11 FKBP1A FKBP8 FKBPL FKTN FLAD1 FLII FLOT1 FLT3LG FMN1 FNDC1 FNDC3A FOXJ2 FOXM1 FOXRED1 FPR3 FSIP2 FXR1 FXR2 FYB1 FZD3 GABPB2 GADD45GIP1 GALNT1 GALT GAPVD1 GAREM1 GASK1A GATAD2A GATC GBA2 GBP1 GBP2 GBP4 GBP5 GCLM GCSAML GEMIN4 GEMIN7 GET3 GET4 GFI1 GGPS1 GID4 GID8 GIGYF1 GINS1 GJA4 GJB7 GLE1 GLI4 GLIS1 GLOD4 GLRX2 GMFB GMPR2 GNAI3 GNB2 GNE GNGT1 GNL1 GNPTG GNRH1 GOLGA1 GOLPH3 GOT2 GPAA1 GPANK1 GPATCH1 GPI GPM6A GPNMB GPR150 GPR18 GPR180 GPR25 GPR55 GPS2 GPX2 GRAP GRAP2 GRHPR GRIA2 GRINA GSDMD GSE1 GSK3A GSK3B GSR GTF2E2 GTF2H3 GTF2H4 GTF2H5 GTF3A GTF3C4 GTF3C6 GTSE1 GTSF1L GZMA GZMH GZMK GZMM H1-3 H1-4 H1-5 H1-6 H2AC13 H2AC16 H2AC17 H2AC19 H2AC21 H2AC6 H2AC7 H2BC13 H2BC14 H2BC15 H2BC17 H2BC18 H2BC21 H2BC4 H2BC5 H2BC6 H2BC7 H2BC8 H2BC9 H3-7 H3C10 H3C12 H3C13 H3C14 H3C2 H3C6 H3C8 H4C14 H4C15 H4C4 H4C5 H4C8 HACE1 HAGH HARS1 HARS2 HAS1 HAUS1 HAUS5 HAVCR2 HAX1 HBEGF HCK HCST HDAC10 HDAC2 HDAC3 HDC HDDC2 HDHD2 HEATR9 HELLS HERC5 HERC6 HERPUD1 HGH1 HIPK1 HJURP HK3 HLA-DMA HLA-DMB HLA-DOA HLA-DPA1 HLA-DQB1 HLA-DRA HLA-DRB1 HMBOX1 HMGXB4 HMMR HNRNPK HNRNPUL1 HOATZ HOXA1 HOXA10 HOXA2 HOXA3 HOXA4 HOXA5 HOXA6 HOXA7 HOXA9 HPGDS HPS4 HS3ST2 HSBP1 HSD17B8 HSDL1 HSF1 HSF2 HSPA12B HSPA1A HSPA1B HSPB7 HSPBP1 HTRA3 HTRA4 HUS1B HYLS1 IARS1 ICAM3 ICE1 IER3IP1 IFI27 IFI30 IFI44 IFI44L IFI6 IFIH1 IFIT1 IFIT2 IFIT3 IFIT5 IFNG IFNL1 IFT52 IFT88 IGFL4 IGLL5 IGSF6 IK IL11RA IL16 IL22RA2 IL24 IL27 IL2RB IL6 ILF2 INA INIP INO80C INTS10 INTS15 INTS7 INTS9 IPO4 IPO5 IPPK IQGAP3 IRAG2 IRF1 IRF4 IRGQ ISCA2 ISG15 ISLR ISOC2 IST1 ITGA11 ITLN2 ITPA JAML JCHAIN JMJD8 JPH2 JTB JUNB KARS1 KAT14 KATNB1 KBTBD6 KBTBD7 KCNH6 KCNJ5 KCNJ6 KCNN3 KCTD9 KDELR2 KDSR KIAA0586 KIAA1328 KIF11 KIF14 KIF15 KIF16B KIF18B KIF20A KIF20B KIF23 KIF2C KIFC1 KIFC2 KIZ KLHDC1 KLHDC4 KLHL14 KLHL26 KLHL28 KLHL36 KLRK1 KMT2B KMT5C KNL1 KPNA2 KPNA3 KPNA5 KXD1 L3MBTL2 LACC1 LACTB2 LAG3 LAIR1 LAMP1 LAPTM5 LCK LCMT1 LDB2 LENG1 LEPROTL1 LIAT1 LILRA2 LILRA5 LILRB2 LIMD2 LIN37 LINGO3 LINS1 LIPA LMBRD2 LMF2 LMNB1 LMOD1 LMTK2 LNPEP LPCAT3 LRP10 LRRC10 LRRC14 LRRC17 LRRC23 LRRC25 LRRC28 LRRC46 LRRC71 LRRC74B LRSAM1 LSM1 LSM14A LSM14B LSM2 LST1 LTA LTAP1 LTB LYPLAL1 LYRM2 LYRM7 LYSMD1 LYSMD3 MAB21L3 MAFF MAFG MAGEL2 MAK16 MAL2 MALSU1 MAN1B1 MAN2A1 MAP1LC3B MAP2 MAP3K19 MAP3K4 MAP3K7 MAP4K1 MAP4K5 MAPKAP1 MARK4 MATR3 MAU2 MAVS MBD1 MBD2 MBOAT4 MBTPS1 MC4R MCAT MCM10 MCM4 MCM5 MCM6 MCM8 MCM9 MCMBP MCMDC2 MCPH1 MDC1 MDN1 MEAK7 MED10 MED11 MED22 MED27 MED29 MED30 MED4 MED6 MEF2B MEFV MEGF8 MEI1 MEIS3 MELK METTL17 METTL22 METTL4 METTL9 MEX3C MFHAS1 MGAM MGME1 MICU2 MIEF1 MIEF2 MIGA2 MIMS1 MINAR1 MINK1 MIOS MIS12 MIXL1 MKI67 MKKS MLF2 MLYCD MMP11 MMS22L MNDA MOAP1 MON1B MORN5 MOSPD3 MPDU1 MPG MRC1 MRGBP MRM3 MRO MROH1 MRPL13 MRPL15 MRPL28 MRPL36 MRPL50 MRPL51 MRPL52 MRPL57 MRPS16 MRPS2 MRPS26 MRPS30 MRPS31 MRPS34 MRRF MS4A1 MS4A2 MS4A8 MSR1 MTBP MTG2 MTHFSD MTIF3 MTMR12 MTMR9 MTRES1 MTRF1 MX1 MYBBP1A MYBL2 MYCT1 MYL12A MYL12B MYL9 MYO10 MYOCD MYORG MZB1 MZF1 N4BP2L2 NAA16 NAA20 NAA30 NAA35 NAA38 NADK2 NAE1 NAPB NAPG NARS1 NAT14 NAXD NCAPD3 NCAPG2 NCAPH NCAPH2 NCBP1 NCBP2 NCBP3 NCF2 NCKAP5 NCOA2 NCOA5 NCR3 NDC80 NDEL1 NDFIP1 NDFIP2 NDRG4 NDUFA13 NDUFA3 NDUFA6 NDUFA8 NDUFA9 NDUFAB1 NDUFAF5 NDUFB10 NDUFB7 NDUFB9 NDUFS6 NDUFV2 NECAB2 NECAP1 NEDD4 NEDD8 NEIL2 NEIL3 NEK10 NEK2 NEK3 NEK7 NELFB NELFE NEMF NETO1 NEURL4 NFAM1 NFAT5 NFKBIB NFKBIL1 NGDN NHLRC2 NHLRC4 NIBAN3 NIN NIP7 NIPBL NKAPD1 NKG7 NKPD1 NKX3-2 NKX6-3 NLRC4 NNT NOB1 NOL12 NOL8 NOP56 NOP9 NOTCH4 NOVA2 NOX4 NPL NPPC NPRL3 NQO1 NR2C2AP NR4A1 NR4A2 NR4A3 NRL NRROS NRXN1 NSD3 NSFL1C NSG2 NSMCE1 NSUN2 NT5DC1 NTAQ1 NTRK1 NUBP2 NUCKS1 NUDCD1 NUDT15 NUDT19 NUF2 NUFIP1 NUGGC NUP214 NUP42 NUP88 NUSAP1 NUTF2 NUTM2G NVL NXNL2 OAS1 OAS2 OAS3 OASL ODR4 OGFOD1 OGFOD2 OGFR OIP5 OLFML2B OPLAH OR1D2 OR2B6 OR4F17 ORC1 OSBPL2 OSGIN1 OSM OTOA OTUB2 OTUD6B OTUD7B OVCA2 OXR1 P2RX1 P2RX5 P2RY13 PABIR1 PABPC1 PACRG PAF1 PAFAH1B3 PAIP1 PAK2 PALS1 PAN3 PANK2 PAX5 PBK PBX2 PCDH17 PCDHA1 PCDHA10 PCDHA11 PCDHA12 PCDHA2 PCDHA3 PCDHA4 PCDHA5 PCDHA6 PCDHA7 PCDHA8 PCDHA9 PCDHB10 PCDHB11 PCDHB12 PCDHB13 PCDHB14 PCDHB15 PCDHB16 PCDHB2 PCDHB3 PCDHB4 PCDHB5 PCDHB6 PCDHB7 PCDHB9 PCDHGA1 PCDHGA10 PCDHGA11 PCDHGA12 PCDHGA2 PCDHGA3 PCDHGA4 PCDHGA5 PCDHGA6 PCDHGA7 PCDHGA8 PCDHGA9 PCDHGB1 PCDHGB2 PCDHGB3 PCDHGB4 PCDHGB5 PCDHGB6 PCDHGB7 PCDHGC3 PCDHGC4 PCDHGC5 PCED1A PCID2 PCIF1 PCM1 PCMTD1 PCNA PDCD1LG2 PDCD2 PDCD2L PDCD5 PDCD6 PDCL PDE4B PDF PDP2 PDSS2 PDZK1 PEAR1 PELP1 PEMT PES1 PET117 PEX5 PEX7 PFAS PFDN1 PFDN6 PFN1 PGD PGLYRP2 PHAF1 PHB2 PHF10 PHF11 PHF20L1 PHF23 PHF5A PHLPP2 PI4KB PIAS2 PIF1 PIGN PIK3C3 PIK3R6 PILRA PIMREG PIN1 PINX1 PIP5K1A PISD PITPNA PITPNB PJA2 PKHD1L1 PLAG1 PLD2 PLEKHF2 PLOD3 PLPBP PLPP4 PLPP5 PLSCR3 PLXNB2 PMPCA PMPCB PMVK PNISR PNOC POFUT3 POGZ POLE3 POLG POLK POLR1E POLR1F POLR1G POLR1H POLR2C POLR2F POLR2I POLR2J POLR2J2 POLR2J3 POLR3A POLR3D POLR3F POMT1 POP7 POU2AF1 POU2F2 POU6F2 PPIP5K2 PPP1R11 PPP1R12C PPP1R15A PPP1R16A PPP1R16B PPP1R2 PPP1R35 PPP1R37 PPP1R42 PPP2CB PPP2R2A PPP2R2B PPP2R3C PPP2R5E PPP6C PPP6R1 PPP6R2 PRAM1 PRDX3 PREP PRKAA1 PRKDC PRMT5 PRMT7 PRORP PROSER3 PRPF31 PRPF38B PRPF39 PRPSAP2 PRR11 PRR14L PRR19 PRR3 PRRC2A PRUNE1 PSD3 PSEN1 PSENEN PSG1 PSG11 PSG2 PSG3 PSG5 PSG6 PSG7 PSG9 PSKH1 PSMA3 PSMA6 PSMA7 PSMB1 PSMB4 PSMB5 PSMB6 PSMB7 PSMC1 PSMC2 PSMC4 PSMC6 PSMD4 PSMD5 PSMD7 PSMD9 PSME3IP1 PSMF1 PSMG2 PSPN PSTPIP1 PTCRA PTGDR PTGES2 PTGR1 PTGS1 PTK2 PTPA PTPN2 PTPRA PTPRCAP PTPRN PTPRO PTPRQ PTTG1 PUF60 PUS3 PYCR3 PYHIN1 QNG1 QRSL1 QSOX2 R3HCC1 RAB12 RAB14 RAB2A RAB2B RAB35 RAB42 RAB44 RAB4B RABEP1 RABEP2 RABGAP1 RAC1 RAC2 RACGAP1 RAD1 RAD21 RAD23B RAD51 RAD51AP1 RALBP1 RALGAPA1 RALGPS2 RAMP2 RARS2 RASA1 RASAL3 RASGRP2 RASGRP4 RASIP1 RB1CC1 RBAK RBFOX2 RBM18 RBM23 RBM27 RBM34 RBM42 RBPMS RBX1 RC3H2 RCBTB1 REEP4 REEP5 RELCH REM2 REV3L REXO4 RFESD RFWD3 RFXANK RGL4 RGP1 RGS13 RGS2 RGS9BP RHEX RHOJ RIMOC1 RIOK2 RIOX1 RMI1 RMP24 RNF122 RNF138 RNF14 RNF146 RNF167 RNF168 RNF185 RNF20 RNF216 RNF38 RNF5 RNGTT RNMT ROBO4 RPA1 RPAIN RPF2 RPGRIP1L RPL10A RPL11 RPL12 RPL14 RPL15 RPL17 RPL17-C18orf32 RPL22 RPL24 RPL29 RPL31 RPL32 RPL35 RPL35A RPL37A RPL7A RPL8 RPP21 RPP25L RPRD1A RPRD2 RPS10 RPS14 RPS18 RPS2 RPS23 RPS24 RPS27A RPS3A RPS7 RPS8 RPSA RPUSD4 RRBP1 RRM2 RRS1 RSAD2 RSPH1 RSPRY1 RTCB RTKN2 RTP4 RTRAF RUBCNL RUNDC3A RUSC2 RWDD1 S100B SACK1D SACK1G SACK1H SAMD3 SAMD4B SAMD8 SAMD9 SAMD9L SAP18 SARAF SAV1 SBNO1 SBSN SCG2 SCG3 SCGB1A1 SCGN SCNM1 SCO1 SCRIB SDHA SDHAF1 SEC23IP SEC24A SEC24C SEC63 SECISBP2 SEH1L SELENOO SELL SEM1 SENP3 SEPTIN1 SERGEF SERINC3 SERPINA9 SERPINB8 SERPINE2 SERTM1 SET SETD6 SETDB1 SETDB2 SETX SEZ6 SF3B3 SF3B4 SF3B5 SFRP4 SGO2 SGSM2 SH2D3C SH2D4A SH3GL3 SH3GLB2 SHARPIN SHB SHISA8 SHKBP1 SHLD1 SIGLEC11 SIGLEC6 SIGLEC7 SIGLEC9 SIGMAR1 SIRPA SIRPB2 SIRPD SIRPG SIT1 SKA1 SKA3 SKAP2 SKIC3 SKP2 SLA2 SLAMF7 SLAMF8 SLC12A9 SLC15A3 SLC18A2 SLC22A4 SLC24A2 SLC25A11 SLC25A15 SLC25A17 SLC25A2 SLC25A32 SLC25A46 SLC25A51 SLC2A4RG SLC30A5 SLC33A2 SLC35H1 SLC37A2 SLC38A7 SLC39A1 SLC39A4 SLC39A9 SLC52A2 SLC5A10 SLC5A12 SLC6A17 SLC7A11 SLC7A6OS SLC8A3 SLC9A3 SLC9A8 SLC9D1 SLCO2B1 SLCO6A1 SLX4IP SMAD2 SMAD5 SMC2 SMC3 SMCHD1 SMG9 SMIM26 SMIM8 SMNDC1 SMPD2 SNAP91 SNAPC4 SNAPIN SNRPA1 SNRPB SNRPB2 SNRPE SNTB2 SNTN SNU13 SNW1 SNX13 SNX19 SNX27 SNX5 SNX6 SOCS3 SOCS4 SOCS6 SOS2 SPAG5 SPAG7 SPATA2L SPATA33 SPATA4 SPATS1 SPC24 SPC25 SPDYE1 SPDYE10 SPDYE16 SPDYE2 SPDYE2B SPDYE5 SPDYE6 SPEF1 SPG7 SPIB SPIDR SPIN1 SPIRE2 SPMIP6 SPN SPOCK1 SPOUT1 SPPL3 SPSB2 SPTLC1 SPTLC2 SRA1 SRP19 SRP54 SRPRA SRR SRRD SRRM5 SRRT SRSF9 SRXN1 SS18L1 SSNA1 SSTR3 STAP1 STARD5 STAT1 STK3 STK35 STMN2 STOML2 STOML3 STT3A STUB1 STX11 STXBP5 STYX SUCLA2 SUCNR1 SUDS3 SUGCT SUGP1 SUGT1 SUMO4 SUPT16H SUPT20H SUPT5H SURF1 SURF2 SURF6 SWI5 SYNCRIP SYNDIG1 SYNJ2BP SYNPO2 SYS1 TAF13 TAF1C TAF2 TAF4 TAF7 TAGLN TALDO1 TAMALIN TANGO6 TARS1 TARS2 TARS3 TAS1R3 TASP1 TATDN1 TBC1D10C TBC1D13 TBC1D31 TBCB TBCC TBCE TBL3 TBP TBX21 TCF19 TCF25 TCF7 TCFL5 TDRD7 TDRKH TDRP TEKT1 TENT2 TENT4A TENT5C TEP1 TERF1 TERF2 TESK1 TESPA1 TEX10 TFDP1 TFIP11 TFPT TGDS TGS1 THAP8 THBS2 THEM4 THEM6 THEMIS THOC1 TIGD5 TIMM22 TIMM50 TIMM9 TIPE1 TIPE2 TIRAP TK1 TLN1 TLR10 TLR4 TM2D2 TM2D3 TM9SF1 TM9SF2 TMA7B TMED2 TMED3 TMED7 TMED8 TMEM147 TMEM150B TMEM158 TMEM161B TMEM167B TMEM190 TMEM203 TMEM208 TMEM236 TMEM242 TMEM245 TMEM255B TMEM267 TMEM276 TMEM65 TMEM68 TMEM70 TMEM81 TMEM86B TMTC4 TMX3 TNF TNFRSF10A TNFRSF13B TNFRSF13C TNFRSF17 TNK1 TNKS TOGARAM1 TOMM22 TOMM40 TOMM5 TOP1MT TOP2A TOR1A TOR1B TOR2A TOX4 TP53RK TPGS2 TPI1 TPT1 TPX2 TRA2B TRABD TRADD TRAF3 TRAF3IP2 TRAF3IP3 TRAPPC1 TRAPPC14 TRAPPC2B TRAPPC6A TRAPPC8 TRAPPC9 TRAT1 TREM2 TREML1 TREML2 TRIM13 TRIM27 TRIM28 TRIM32 TRIM35 TRIM39 TRIM4 TRIQK TRIR TRMT10B TRMT11 TRMT6 TROAP TRPV2 TRRAP TRUB1 TRUB2 TSC22D4 TSEN15 TSHR TSHZ3 TSKU TSNARE1 TSPAN13 TSPYL1 TSPYL4 TSR1 TSR3 TSSK6 TSTD2 TTC29 TTC33 TTC5 TTF1 TTI2 TTK TTLL9 TTPAL TUBE1 TUBGCP3 TUBGCP6 TUFM TUFT1 TUG1 TVP23B TWIST1 TXN2 TXNDC5 TXNL1 TXNRD1 TYMS TYROBP TYW2 U2AF2 UBA2 UBAC1 UBAC2 UBAP1 UBAP2 UBAP2L UBASH3A UBE2B UBE2C UBE2G1 UBE2M UBE2T UBE2V2 UBE2W UBFD1 UBOX5 UBQLN1 UBR5 UBR7 UBXN2B UBXN8 UCHL5 UFL1 UFM1 UFSP1 UGDH UGT1A1 UGT1A4 UGT1A6 UGT1A7 UHMK1 UHRF1 UNC13A UNC13B UNC45A UNC79 UPF1 UPF3A UPK3BL1 UQCC4 URM1 USB1 USF2 USHBP1 USP10 USP14 USP20 USP42 USP45 USP5 USPL1 UTP23 UTP4 VAC14 VAPA VARS1 VCPIP1 VCPKMT VDAC2 VIP VIRMA VN1R1 VPREB3 VPS13B VPS16 VPS26B VPS28 VPS33B VPS36 VPS37A VPS45 VPS4B VPS72 VPS9D1 VTI1A VWA3A WASHC5 WBP4 WDR11 WDR38 WDR47 WDR5 WDR55 WDR7 WDR70 WDR72 WDR76 WDR88 WDR89 WHAMM WNT1 WNT10B WNT3A WRAP53 WRN WSCD2 WWP2 XAF1 XCL2 XPA XPNPEP3 XPO4 XPO7 XRCC1 XRCC2 XRCC6 YES1 YIPF5 YLPM1 YTHDF1 YTHDF3 YWHAB YWHAE YWHAZ ZBBX ZBED8L ZBTB12 ZBTB22 ZBTB24 ZBTB26 ZBTB34 ZBTB35 ZBTB41 ZBTB43 ZBTB45 ZBTB5 ZBTB6 ZBTB9 ZC3H11C ZC3H12D ZC3H13 ZC3H18 ZC3H3 ZCCHC14 ZCCHC2 ZCCHC7 ZDHHC12 ZDHHC4 ZDHHC6 ZER1 ZFHX2 ZFP14 ZFP30 ZFP41 ZFR ZFTRAF1 ZHX1 ZHX1-C8orf76 ZKSCAN1 ZKSCAN2 ZKSCAN5 ZMAT2 ZMYND10 ZNF112 ZNF12 ZNF132 ZNF133 ZNF134 ZNF146 ZNF155 ZNF16 ZNF17 ZNF180 ZNF181 ZNF184 ZNF202 ZNF205 ZNF221 ZNF222 ZNF223 ZNF224 ZNF225 ZNF226 ZNF227 ZNF229 ZNF230 ZNF233 ZNF234 ZNF235 ZNF24 ZNF250 ZNF251 ZNF257 ZNF260 ZNF274 ZNF276 ZNF284 ZNF285 ZNF292 ZNF296 ZNF3 ZNF302 ZNF304 ZNF319 ZNF324 ZNF324B ZNF331 ZNF335 ZNF343 ZNF345 ZNF367 ZNF383 ZNF394 ZNF396 ZNF397 ZNF404 ZNF407 ZNF410 ZNF416 ZNF417 ZNF419 ZNF420 ZNF428 ZNF43 ZNF44 ZNF441 ZNF442 ZNF443 ZNF444 ZNF446 ZNF45 ZNF460 ZNF461 ZNF475 ZNF483 ZNF486 ZNF491 ZNF492 ZNF493 ZNF497 ZNF507 ZNF510 ZNF517 ZNF526 ZNF527 ZNF530 ZNF540 ZNF543 ZNF544 ZNF546 ZNF547 ZNF550 ZNF551 ZNF564 ZNF565 ZNF567 ZNF568 ZNF569 ZNF570 ZNF571 ZNF572 ZNF573 ZNF574 ZNF576 ZNF579 ZNF585A ZNF585B ZNF596 ZNF606 ZNF607 ZNF622 ZNF623 ZNF626 ZNF627 ZNF628 ZNF655 ZNF66 ZNF664 ZNF682 ZNF683 ZNF687 ZNF696 ZNF7 ZNF700 ZNF706 ZNF707 ZNF730 ZNF737 ZNF738 ZNF763 ZNF772 ZNF773 ZNF776 ZNF778 ZNF780B ZNF782 ZNF784 ZNF787 ZNF790 ZNF793 ZNF799 ZNF8 ZNF805 ZNF823 ZNF829 ZNF837 ZNF85 ZNF850 ZNF865 ZNF875 ZNF90 ZNF93 ZNF98 ZNHIT1 ZRANB1 ZSCAN21 ZSCAN25 ZSCAN30 ZSWIM1 ZSWIM3 ZUP1 ZW10 ZWINT ZZEF1
Column: 13073_2026_1748_MOESM1_ESM.xlsx-S9-Unnamed_5

Genes (36): ACRBP ACTG2 ADAMTS16 ADIPOR2 BNC1 CCDC80 CDK15 CXCL9 DES FGFBP2 GNLY IGLL5 IRAG1 ITGA2B MPIG6B NRXN2 ODAD3 PHIP PKMYT1 POSTN PRF1 RHEX RPS17 RRM2 S1PR5 SCARA5 SFRP1 SFRP4 SH2D1B SIGLEC6 SPAG17 TAOK1 TPX2 UBASH3A UBD ZC3H11C
Column: 13073_2026_1748_MOESM1_ESM.xlsx-S11-Unnamed_8

Genes (158): ABRAXAS2 ACTG2 AFG3L2 AKR1B10 ASF1B ASH2L BDP1 BUD31 C18orf32 C5orf22 C8orf76 CCT5 CD19 CD207 CD79B CDH20 CENPB CEP72 CFAP100 CFAP276 CFAP73 CGRRF1 CHIT1 CLPTM1L CMPK2 CNN1 COL5A2 COPE CRNKL1 CSNK1G3 CYP4F11 DDHD2 DDRGK1 DDX49 DDX60 DHX16 DNAH9 DNAJC5B DPY19L3 DYM ECHS1 EEF1AKMT1 EIF2B1 EIF3B EMC8 EXOC3 GADD45GIP1 GEMIN7 GNE GOLPH3 GRINA GSE1 H4C5 HERC6 HMBOX1 HOXA4 HOXA6 HSPA1A IFI27 IFNL1 IL6 INTS10 JPH2 LCK LIAT1 LINGO3 LINS1 LTAP1 MAP4K5 MCPH1 MFHAS1 MKKS MRPL52 MRRF MYL12B MYOCD MZB1 NAXD NDUFB7 NECAP1 NFKBIB NFKBIL1 NGDN NOVA2 NR4A1 NTRK1 NUDT19 OAS2 OGFR PAF1 PCDHA10 PCDHA4 PCDHA5 PCDHB13 PCDHGA5 PCDHGB6 PFAS PIMREG PLPBP PRKAA1 PRPF38B PSMA7 PSMC4 PSMD7 PSPN PSTPIP1 PTCRA PTPRA RAB35 RAB44 RABEP1 RHEX RSAD2 SAP18 SCGB1A1 SEC23IP SERTM1 SIGLEC6 SKAP2 SLC25A11 SLC2A4RG SLX4IP SNX13 SPDYE16 STK35 SUDS3 TESK1 THBS2 TIMM9 TMED8 TMEM167B TMX3 TRABD TRAPPC8 TREML1 TRMT10B TUBE1 TXNL1 UBAC2 UBFD1 USP14 VPS37A XAF1 XPO4 YWHAE ZBED8L ZCCHC2 ZHX1 ZNF223 ZNF292 ZNF493 ZNF527 ZNF540 ZNF576 ZNF622 ZNF683 ZNF737 ZNF738
Column: 13073_2026_1748_MOESM1_ESM.xlsx-S11-Unnamed_18

Genes (19): ACTG2 ADAMTS16 CCDC80 CDK15 CXCL9 DES FGFBP2 IRAG1 ODAD3 POSTN PRF1 RHEX S1PR5 SCARA5 SFRP4 SH2D1B SIGLEC6 SPAG17 UBD
Column: 13073_2026_1748_MOESM1_ESM.xlsx-S12-Unnamed_14

Genes (44): ASF1B C18orf32 CD79B COL5A2 CSNK1G3 DDX60 DHX16 EEF1AKMT1 GADD45GIP1 HERC6 HMBOX1 IFI27 IFNL1 LCK LINGO3 MZB1 NDUFB7 NECAP1 NOVA2 OAS2 PCDHA4 PFAS PIMREG PSPN PTCRA RAB35 RABEP1 RSAD2 SAP18 SERTM1 SUDS3 THBS2 TMX3 TREML1 TUBE1 VPS37A XAF1 ZCCHC2 ZHX1 ZNF292 ZNF493 ZNF683 ZNF737 ZNF738
Column: 13073_2026_1748_MOESM1_ESM.xlsx-S12-Unnamed_31

Genes (19): AMHR2 ASIC4 CDK15 CPA3 GCSAML HDC KIT MS4A2 PIK3R6 PTGS1 RAB44 RGS13 RHEX SIGLEC6 SIGLEC8 SLC18A2 SLC45A3 SLC8A3 VWA5A
Column: 13073_2026_1748_MOESM1_ESM.xlsx-S13-Unnamed_1

Genes (13): APOL6 B2M CCL25 CXCL10 CXCL11 CXCL9 GBP1 GBP2 GBP4 GBP5 IFNG IRF1 STAT1
Column: 13073_2026_1748_MOESM1_ESM.xlsx-S16-Unnamed_2

Genes (6): DDX60 EIF2AK2 IFI27 IFIH1 OAS2 RTP4
Column: 13073_2026_1748_MOESM1_ESM.xlsx-S18-Unnamed_5

Genes (8): CYP2A6 FUBP1 JAML MIGA1 NRG1 SECISBP2L SPRED2 TP63
Column: 13073_2026_1748_MOESM1_ESM.xlsx-S24-Table_S24_Lung_Cancer_GWAS_colocalization_results_with_Lung-_Tumor-_and_Delta-eQTLs_with_Hyprcoloc

Genes (12): CYP2A6 DCBLD1 FUT2 JAML MIGA1 NRG1 NTN5 SECISBP2L SPRED2 TNFRSF6B TP63 ZNF347
Column: 13073_2026_1748_MOESM1_ESM.xlsx-S25-Table_S25_Lung_Adenocarcinoma_GWAS_colocalization_results_with_Lung-_Tumor-_and_Delta-eQTLs_with_Hyprcoloc

Genes (5): DLL1 FUT2 JAML NRG1 SECISBP2L
Column: 13073_2026_1748_MOESM1_ESM.xlsx-S25-Unnamed_14

Paper: PMC13779849
